Paper: PMC11436371 (part 2 of 2)
Gene lists read by software from the paper's tables and supplementary files (Rummagene). Names were converted to human gene symbols, whatever the organism studied; row order is not kept.

Column: 41590_2024_1943_MOESM3_ESM.xlsx-Table_3a-Unnamed_3
Genes (398): A2M, ABCA1, ABI1, ABR, ABTB1, ACOT9, ACP2, ACSL1, ADA, ADAMDEC1, ADAP2, ADORA3, ADPGK, AIF1, AIFM2, ALDH2, AMPD3, ANKH, ANPEP, AP3B1, APOC1, APOE, AQP9, ARAP1, ARHGAP45, ARHGEF2, ARL4C, ARL8B, ARMC9, ARPC5, ARRB2, ASAH1, ASGR1, ATP13A3, ATP6V1A, ATP6V1B2, ATP6V1H, BANP, BASP1, BCL2A1, BLVRB, BRI3, C1QA, C1QB, C1QC, C1orf162, C2, C3AR1, C5AR1, C9orf72, CARD16, CASP1, CASP4, CCDC88A, CCL18, CCL2, CCL20, CCL3, CCL3L1, CCL4, CCL4L2, CCR7, CD109, CD14, CD163, CD274, CD33, CD36, CD4, CD58, CD68, CD74, CD83, CD86, CERT1, CFD, CFLAR, CLEC4E, COXFA4L3, CPM, CPVL, CREG1, CSF1R, CSF2RA, CSGALNACT2, CSTA, CTSA, CTSB, CTSD, CTSH, CTSL, CTSS, CTSZ, CXCL3, CXCL5, CXCL8, CYB561A3, CYB5R4, CYBB, CYP1B1, CYP27A1, CYRIA, CYTH1, DAPK1, DCP2, DDX60L, DMXL1, DMXL2, DOCK4, DRAM1, DSE, DUSP4, EAF1, EHBP1L1, ELL2, EMILIN2, ENG, ENOSF1, ENPP4, EPB41L3, EPSTI1, EREG, F13A1, FABP5, FAM20C, FCER1G, FCGR1A, FCGR2A, FCGR3A, FCGRT, FCN1, FERMT3, FGL2, FGR, FKBP15, FLNA, FMN1, FNIP2, FOLR2, FPR1, FTL, FURIN, G0S2, GJB2, GK, GLA, GLUL, GM2A, GNA12, GNS, GPNMB, GPR132, GPR137B, GPR183, GPR34, GPSM3, GPX4, GRAMD1A, GRB2, GRN, GSDME, GSTO1, HAMP, HCK, HEXB, HIF1A, HIPK2, HK2, HLA-DMA, HLA-DPA1, HLA-DPB1, HLA-DQA1, HLA-DQA2, HLA-DQB1, HLA-DRA, HLA-DRB1, HLA-DRB5, HMOX1, HNMT, IDO1, IFI30, IGF2R, IL10, IL10RA, IL17RA, IL1B, IL1RN, IL2RA, IL6R, IRAK1, IRAK3, ITGAM, ITGAX, ITGB2, JARID2, KCNMA1, KIAA0930, KYNU, LACC1, LAIR1, LAPTM5, LCP1, LGMN, LHFPL2, LILRB2, LILRB3, LILRB4, LIPA, LITAF, LPAR6, LPXN, LRRC25, LSS, LYVE1, LYZ, MAFB, MANBA, MARCO, MDM2, METRNL, MFSD1, MGAT1, MMP14, MMP19, MMP9, MPP1, MPZL1, MRC1, MS4A4A, MS4A6A, MS4A7, MSR1, MTF1, MTSS1, MXD1, MYO1F, MYO1G, MYO5A, NAMPT, NBPF19, NCF2, NCKAP1L, NFKB1, NINJ1, NOTCH2, NPC2, NPL, NQO2, NR1H3, NSF, NTAN1, NUP214, OAS1, OAZ1, OGFRL1, OLR1, OSBPL8, OSM, OSTM1, P2RX4, PAPSS2, PCNX1, PDE4A, PDE4B, PDE4DIP, PFKFB3, PGD, PHACTR1, PI4K2A, PID1, PIK3AP1, PIK3CB, PIK3R5, PILRA, PLA2G7, PLAUR, PLD3, PLEK, PLEKHO2, PLTP, PLXDC2, PLXNC1, PREX1, PRKAG2, PSAP, PSTPIP2, PTAFR, PTK2B, PTPRC, PTPRJ, PYCARD, RAB20, RAB31, RAB42, RAB8B, RAP2C, RAPGEF1, RASGEF1B, RCSD1, RENBP, RGL1, RHBDF2, RILPL2, RIT1, RNASE1, RNF13, RNF144B, RP2, RPL21, RPL36A, RPS26, S100A8, S100A9, SAT1, SCN1B, SCPEP1, SDC2, SDC3, SDCBP, SDS, SEMA6B, SERPINB2, SGK1, SGTB, SIGLEC1, SIGLEC7, SIRPA, SLAMF1, SLC11A1, SLC11A2, SLC15A3, SLC16A10, SLC16A6, SLC17A5, SLC1A3, SLC2A6, SLC31A1, SLC31A2, SLC36A4, SLC39A8, SLC43A2, SLC6A6, SLC7A11, SLC7A7, SLCO2B1, SMOX, SMPDL3A, SNX10, SNX8, SOAT1, SOD2, SPI1, SPP1, SPPL2A, SQOR, STAB1, STAT2, STX11, TANK, TBC1D2, TCN2, TDP2, TFEC, TGFBI, THBS1, THEMIS2, TLN1, TLNRD1, TLR2, TMEM138, TMEM38B, TNFAIP3, TNFAIP8, TNFRSF1B, TNFSF13B, TNS3, TOM1, TPP1, TRAF1, TREM1, TREM2, TRIM38, TSPAN33, TTYH3, TUT7, TYMP, TYROBP, UBE2D1, VAMP8, VMO1, VSIG4, WASHC4, WBP2, WDR26, WIPI1, ZEB2, ZFYVE16, ZNRF2

Column: 41590_2024_1943_MOESM3_ESM.xlsx-Table_3a-Unnamed_4
Genes (223): ABHD11, AHCY, AIF1L, ALDH18A1, ALDH7A1, ALG14, ALG3, ANAPC15, ANXA3, AP1M2, AP1S1, APOO, ARMC10, BAIAP2, BOLA3, BTBD6, C1GALT1, C8orf82, CAPS, CCDC6, CD24, CDH1, CDK16, CDKN2A, CHMP4C, CKS2, CLDN3, CLDN4, CLDN7, COA1, COQ9, COX11, CRB3, CRLS1, CSE1L, CTDSPL, CTNNBIP1, CXADR, CYREN, DDR1, DLG5, DMKN, DPCD, DTYMK, DVL1, ECT2, ELF3, EMX2, ENDOG, ENTPD6, EPCAM, EPHA2, EPS8L2, ERI3, ESRP1, EVA1A, EXOSC3, EXOSC5, FAIM, FASN, FBXL6, FGF18, FOLR1, FUNDC1, GDE1, GLCE, GPS1, GSTO2, GTF2E2, GTF3C1, HACD2, HOMER2, HOOK2, ICMT, IFT22, IGF2, IGF2BP2, IRF3, ISOC2, JUP, KDM1A, KIF22, KLF5, KLHDC10, KLK6, KRT17, KRT18, KRT19, KRT7, KRT8, KRTCAP3, LAMC2, LLGL2, LMO7, LRRC42, LYPD1, MAGEF1, MAL2, MAP7, MCCC2, MCRS1, MGAT5, MLST8, MMP7, MORN2, MPZL2, MRPL19, MRPL37, MRPL48, MRPS9, MSLN, MSMO1, MSRB1, MTA3, MUC1, MUC16, NDFIP2, NDUFAF6, NELFA, NFKBIL1, NPAS2, NPRL3, NR2F6, NUDT16L1, OBSL1, PAFAH1B3, PAX8, PCNA, PCSK1N, PDP1, PELP1, PFN2, PIGF, PIH1D1, PILRB, PITX1, PKP2, PKP3, PLAGL2, PMVK, POP5, PPIH, PPP1R16A, PREB, PRKRIP1, PRSS22, PRSS8, PRXL2A, PSMG3, PTDSS1, PTGES2, PTPRF, PYM1, RAB3IP, RASSF7, RCC1L, RCHY1, RFNG, RFXANK, RHEX, RHOD, RHPN2, RNF40, RTKN, RUVBL1, S100A1, S100A14, SAYSD1, SCAP, SDHAF3, SENP2, SGPP2, SH3YL1, SKA2, SLC35A2, SLC35B2, SLC39A4, SLPI, SMIM22, SMPD4, SNRNP25, SPINT1, SPOCK2, ST14, STAP2, SUDS3, SURF2, SYNE4, TACSTD2, TBC1D17, TFAP2A, THAP4, TMCC1, TMEM106C, TMEM125, TMEM139, TMEM41A, TMEM64, TMEM87B, TMEM9, TNNT1, TP53I3, TSPAN1, TSPAN6, UBFD1, UGT2B7, UQCC3, UROD, UROS, USP46, VARS1, VWA1, WDR77, WFDC2, WT1, XPR1, YDJC, ZDHHC9, ZFPL1, ZFYVE27, ZNF592, ZNF664, ZNHIT2

Column: 41590_2024_1943_MOESM3_ESM.xlsx-Table_3a-Unnamed_5
Genes (139): ACAP1, AKNA, APBB1IP, APOBEC3G, ARHGAP15, ARHGDIB, ARHGEF1, ATM, BIN2, BTG1, CASP8, CCDC66, CCL4, CCL5, CCSER2, CD2, CD247, CD27, CD37, CD3D, CD3E, CD3G, CD4, CD48, CD52, CD6, CD69, CD7, CD8A, CD96, CDC42SE2, CDKN1B, CELF2, CEMIP2, CLEC2D, CNOT6L, CORO1A, CRYBG1, CST7, CTSW, CXCR3, CXCR4, CYTIP, EMB, EOMES, EPB41, EVI2B, EVL, FCER1G, FKBP5, FYB1, FYN, GATA3, GCC2, GIMAP1, GIMAP4, GIMAP7, GNLY, GPR171, GZMA, GZMB, GZMH, GZMK, GZMM, HCST, HLA-C, HMGB2, HOPX, ICAM3, IFITM2, IL2RB, IL2RG, IL32, IL7R, ITGA4, ITK, ITM2A, JAML, KLRB1, KLRC1, KLRD1, LAT, LCK, LEPROTL1, LIMD2, LTB, MATK, MGAT4A, NCOR2, NCR3, NIBAN1, NKG7, PARP8, PBX4, PDCD4, PDE3B, PDE4D, PIK3IP1, PIK3R1, PLAC8, PPP2R5C, PRF1, PTGDR, PTPN7, PTPRC, PTPRCAP, RAC2, RCAN3, RORA, RUNX3, S1PR4, SAMD3, SARAF, SELL, SEPTIN1, SEPTIN6, SH2D1B, SH2D2A, SLA2, SMCHD1, SOCS1, STAT4, STK17A, STK4, SYTL3, TBC1D10C, TCF7, TIGIT, TMIGD2, TNFRSF18, TRAF3IP3, TRAT1, TSPYL2, TXK, TXNIP, XCL1, XCL2, ZAP70, ZFP36L2

Column: 41590_2024_1943_MOESM3_ESM.xlsx-Table_3a-Unnamed_6
Genes (21): CCN3, CCNA1, CLC, CMA1, CPA3, CTSG, GATA2, HPGD, HPGDS, IL1RAPL1, IL33R, KIT, KRT1, MS4A2, OR2A25, PTPRC, SIGLEC6, SOST, TMEM233, TPSAB1, TPSB2

Column: 41590_2024_1943_MOESM3_ESM.xlsx-Table_3a-Unnamed_7
Genes (11): CST3, GNLY, HBG2, HMOX1, IGFBP4, KLHL23, NCAM1, NKG7, SPINK2, STMN1, XCL2

Column: 41590_2024_1943_MOESM3_ESM.xlsx-Table_3a-Unnamed_8
Genes (11): CTLA4, FOXH1, FOXP3, IL2RA, MS4A6A, PTPRCAP, RGS1, RTKN2, SRGN, TIGIT, TIMD4

Column: 41590_2024_1943_MOESM3_ESM.xlsx-Table_3a-Unnamed_9
Genes (31): AKNA, ARHGDIB, ARHGEF1, CCL4, CCL4L2, CD8A, CD8B, CTSW, CXCR3, DUSP2, FYN, GIMAP4, GZMB, GZMH, HLA-B, HOPX, ID2, IKZF1, IKZF3, ITM2A, KLRD1, LAG3, MATK, PPP2R5C, PRF1, PTGER4, RUNX3, SARAF, STK17A, STK4, SYTL3

Column: 41590_2024_1943_MOESM3_ESM.xlsx-Table_3a-Unnamed_10
Genes (22): ARHGAP15, BATF, BCL11B, CD4, CD40LG, CD6, ETS1, FXYD5, ITK, LTB, OXNAD1, PRDM1, PYHIN1, RASGRP1, RHOH, RORA, S1PR4, SH2D2A, SPN, TIGIT, TRAT1, TXNIP

Column: 41590_2024_1943_MOESM3_ESM.xlsx-Table_3b-Table_3b_Cell_type_signatures_derived_from_the_Discovery_dataset
Genes (48): ACKR3, ACVRL1, ADGRF5, ADGRL4, CAV1, CD34, CDH5, CLEC14A, CLEC1A, COL15A1, COL4A1, COL4A2, DUSP6, EFNB2, ENG, ENTPD1, ESAM, FLT1, FOXF1, FZD4, ICAM2, IGFBP3, IGFBP7, IL3RA, INSR, ITGA1, ITGA5, ITGA6, JAG1, KDR, KLF2, NOTCH1, PDGFB, PDGFD, PECAM1, RAMP2, RAMP3, RGCC, RGS5, SPARCL1, SPRY4, TEK, TGFBR2, TIE1, TNFRSF4, VEGFC, VIM, VWF

Column: 41590_2024_1943_MOESM3_ESM.xlsx-Table_3b-Unnamed_1
Genes (11): CD27, CD38, CD79A, DUSP5, FKBP11, IRF4, JCHAIN, LPAR5, MZB1, ST6GAL1, XBP1

Column: 41590_2024_1943_MOESM3_ESM.xlsx-Table_3b-Unnamed_2
Genes (62): AXL, C1QA, C1QB, C1QC, CCL2, CCR1, CD14, CD163, CD300A, CD4, CD68, CD74, CFD, CIITA, CLEC7A, CMKLR1, CSF1R, CSF2RA, CSF3R, CXCL16, CXCL9, FCER1G, FCGBP, FCGR3A, FGR, FPR1, GLUL, GPNMB, GPR183, GPX1, HAVCR2, HCK, HLA-DPA1, HLA-DPB1, HLA-DQA1, HLA-DQB1, HLA-DRA, HLA-DRB1, HLA-DRB5, IFNGR1, IL10RA, IL18, ITGAM, ITGAX, ITGB2, LAIR1, LGALS9, LYN, LYZ, MERTK, MMP9, MS4A4A, OLR1, PSAP, SAT1, SERPINA1, SPP1, TLR1, TLR2, TLR4, TYROBP, VSIR

Column: 41590_2024_1943_MOESM3_ESM.xlsx-Table_3b-Unnamed_3
Genes (55): ADGRE5, ARHGDIB, BCL2, BTG1, CASP8, CCL4, CCL4L2, CCL5, CCR5, CD2, CD3D, CD3E, CD3G, CD48, CD52, CD8A, CLEC2D, CST7, CTLA4, CTSW, CXCR3, CXCR4, CXCR6, DUSP2, DUSP4, FYB1, FYN, GATA3, GNLY, GZMA, GZMB, GZMH, GZMK, HCST, IL16, IL2RB, IL2RG, IL32, IL7R, ITGAE, ITGAL, ITK, ITM2A, KLRK1, LAG3, LTB, NKG7, NLRC5, PDCD1, PRF1, PTPRC, PTPRCAP, RUNX3, STAT4, TIGIT

Column: 41590_2024_1943_MOESM3_ESM.xlsx-Table_3b-Unnamed_4
Genes (40): ACTA2, BGN, CALD1, CDH11, COL11A1, COL12A1, COL14A1, COL16A1, COL1A1, COL1A2, COL3A1, COL5A1, COL5A2, COL6A1, COL6A2, COL6A3, COL8A1, CXCL12, DCN, FN1, FZD1, INHBA, LGALS1, LUM, MMP14, MMP19, MMP2, MRC2, MXRA8, PDGFRA, PDGFRB, PTGIS, RARRES2, TAGLN, THBS1, THBS2, TPM1, TWIST1, VCAM1, VCAN

Column: 41590_2024_1943_MOESM3_ESM.xlsx-Table_3b-Unnamed_5
Genes (10): AREG, CPA3, HPGDS, IL18R1, IL33R, KIT, LIF, RGS2, TPSAB1, TPSB2

Column: 41590_2024_1943_MOESM3_ESM.xlsx-Table_3b-Unnamed_6
Genes (25): CD24, CDH1, CLDN4, CRIP1, DDR1, EFNA1, EPCAM, ESR1, FGFR2, GSTP1, HSP90AA1, HSP90AB1, HSPA1A, HSPB1, ITGB8, KRT17, KRT18, KRT19, KRT7, KRT8, MIF, RPL37, S100A6, SLPI, TM4SF1

Column: 41590_2024_1943_MOESM3_ESM.xlsx-Table_3b-Unnamed_7
Genes (20): CD28, CD4, CD40LG, CTLA4, FOXP3, ICOS, IL12RB2, IL2RA, IL6R, IL7R, LTB, LYZ, MAF, RORA, S100A4, SELL, SPOCK2, TNFRSF18, TNFRSF1B, TNFRSF4

Column: 41590_2024_1943_MOESM3_ESM.xlsx-Table_3b-Unnamed_8
Genes (19): CCL3, CCL4, CCL4L2, CCL5, CD8A, CD8B, CST7, CTSW, FASLG, GZMA, GZMB, GZMH, GZMK, ITGA1, ITGAE, KLRK1, LAG3, NKG7, PRF1

Column: 41590_2024_1943_MOESM3_ESM.xlsx-Table_3b-Unnamed_9
Genes (20): BAX, CALM3, CD164, CLDN4, COL4A2, CTLA4, ETV5, FLT1, FOXP3, HILPDA, HLA-DQA1, IL27RA, IL2RA, IRF4, ITGB8, MRC2, RARRES2, SERPINH1, TM4SF1, TNFRSF21

Column: 41590_2024_1943_MOESM3_ESM.xlsx-Table_4a-Table_4a_Immune_tumor_infiltration_programs_TIP_identified_in_the_Discovery_dataset
Genes (66): ADGRE5, ARHGDIB, B2M, BCL2, CALM3, CCL3, CCL4, CCL4L2, CCL5, CD3D, CD3G, CD70, CLEC2B, COTL1, CSK, CTLA4, CTSW, CXCR6, DUSP4, FASLG, FLT3LG, FOXP3, GZMA, GZMB, GZMH, HAVCR2, HCST, HLA-B, HLA-C, ICOS, IFITM1, IFNG, IL12RB1, IL12RB2, IL2RB, IL2RG, ITGA1, ITGAE, ITGAL, ITM2A, JAK1, KLRB1, KLRK1, LAG3, MT2A, NCR1, NKG7, NOTCH1, NR3C1, OAS2, OAS3, OASL, PDCD1, PRF1, PTPRCAP, RAC2, RBPJ, S100A4, STAT1, TAP1, TIGIT, TNFRSF4, TNFRSF9, TOX, XCL1, XCL2

Column: 41590_2024_1943_MOESM3_ESM.xlsx-Table_4a-Unnamed_1
Genes (9): ATM, CD28, CD44, CD8A, CST7, CXCR4, GZMK, IL7R, SELL

Column: 41590_2024_1943_MOESM3_ESM.xlsx-Table_4a-Unnamed_2
Genes (26): ADGRE5, B2M, BCL2, CCL4, CCL5, CTSW, CXCR3, EMP3, FASLG, GNLY, GZMA, GZMB, GZMH, HLA-A, HLA-C, IFITM1, IL2RB, ITGAE, KLRB1, KLRK1, NKG7, PRF1, S100A4, TNFRSF18, TOX, TXK

Column: 41590_2024_1943_MOESM3_ESM.xlsx-Table_4a-Unnamed_3
Genes (5): CD28, CD4, IL7R, KLF2, SPOCK2

Column: 41590_2024_1943_MOESM3_ESM.xlsx-Table_4a-Unnamed_4
Genes (47): ADGRE5, ADGRG3, B2M, BCL2, CCL4, CCL4L2, CCL5, CCR5, CD52, CD53, CLEC2B, CSK, CTSW, CXCR6, FASLG, GNLY, GZMA, GZMB, GZMH, HCST, HLA-A, HLA-B, HLA-C, IFITM1, IFNG, IL27RA, IL2RB, IL2RG, ITGA1, ITGAE, ITM2A, KLRB1, KLRK1, MT2A, NCR1, NKG7, OAS2, OASL, PRF1, PTPRCAP, RBPJ, TAP1, TNFRSF18, TOX, TXK, XCL1, XCL2

Column: 41590_2024_1943_MOESM3_ESM.xlsx-Table_4a-Unnamed_5
Genes (5): BTG1, CXCR4, FYN, GZMK, IL7R

Column: 41590_2024_1943_MOESM3_ESM.xlsx-Table_4a-Unnamed_6
Genes (24): CCR5, CD4, CD52, CD58, CEACAM1, CSK, CXCR3, ENTPD1, GZMA, HCST, HLA-B, IL12RB2, ITGAE, LTB, MX1, OAS3, OASL, RUNX3, S100A4, STAT1, TAP1, TBX21, TNFRSF18, TNFRSF1B

Column: 41590_2024_1943_MOESM3_ESM.xlsx-Table_4a-Unnamed_7
Genes (85): ADGRE2, ARHGDIB, AXL, B2M, BAX, BCL2, BTG1, CCL2, CCL4, CCL5, CCR1, CD300A, CD4, CD48, CD53, CD58, CD69, CD80, CD86, CDKN1A, CLEC1A, CLEC4A, CLEC5A, COTL1, CX3CR1, CXCL10, ENTPD1, FCER1G, FCGBP, FCGR3A, FFAR4, FPR1, GPX1, GSN, HAVCR2, HCST, HIF1A, HLA-A, HLA-C, HPGDS, ICOSLG, IFNGR1, IFNGR2, IGF2R, IL12RB1, IL17RA, IL1B, IL1RN, IL4R, ITGA5, ITGAM, ITGB2, LGALS9, LYN, MX1, NFKBIA, NOD2, NR3C1, OAS1, OAS2, OAS3, OLR1, OSM, PPARD, PPARG, RB1, RGS1, RUNX3, RXRA, S100A10, S100A4, S100A9, SELPLG, SERPINA1, SPP1, SRGN, STAT1, STAT5A, TGFB1, TGFBR1, TLR1, TLR7, TNFRSF11A, TNFSF8, TYROBP

Column: 41590_2024_1943_MOESM3_ESM.xlsx-Table_4a-Unnamed_8
Genes (10): CCL18, CD163, CFD, CLEC10A, HLA-DQA1, HLA-DRB1, IL2RA, LYZ, MRC1, MS4A4A

Column: 41590_2024_1943_MOESM3_ESM.xlsx-Table_4b-Table_4b_Extension_of_the_CD8_T_cell_tumor_infiltration_program_derived_from_Discovery_dataset_based_on_scRNA-seq_data_Vázquez-García_et_al_2022
Genes (98): ACP5, ACTB, ACTG1, ADGRE5, AKAP5, APOBEC3G, ARHGDIB, ARPC2, B2M, BCL2, BST2, CALM3, CCL3, CCL4, CCL4L2, CCL5, CD3D, CD3G, CD63, CD70, CLEC2B, CLIC1, CLNK, COTL1, CSK, CTLA4, CTSC, CTSW, CXCL13, CXCR6, DUSP4, ENTPD1, FABP5, FASLG, FLT3LG, FOXP3, GAPDH, GOLIM4, GZMA, GZMB, GZMH, HAVCR2, HCST, HLA-B, HLA-C, HLA-DRA, HLA-DRB1, ICOS, ID2, IFITM1, IFNG, IL12RB1, IL12RB2, IL2RB, IL2RG, ITGA1, ITGAE, ITGAL, ITM2A, JAK1, KLRB1, KLRK1, KRT86, LAG3, LGALS3, MT2A, MYL6, MYO7A, NCR1, NDFIP2, NKG7, NOTCH1, NR3C1, OAS2, OAS3, OASL, PDCD1, PHLDA1, PRF1, PTMS, PTPRCAP, RAC2, RBPJ, S100A4, SH3BGRL3, SPRY1, SRGAP3, STAT1, TAP1, TIGIT, TMSB4X, TNFRSF4, TNFRSF9, TOX, TYMP, XCL1, XCL2, ZNF683

Column: 41590_2024_1943_MOESM3_ESM.xlsx-Table_4b-Unnamed_1
Genes (47): ANK3, ATM, BEX2, BTG1, CCR7, CD28, CD44, CD8A, CMC1, CRYBG1, CST7, CXCR4, DDX5, EEF1A1, EEF1B2, EPB41, EPHA4, FCMR, FOS, GPR183, GZMK, IL7R, JUNB, KLF2, KLF3, KLRG1, LYAR, MCUB, MGAT4A, MYBL1, PASK, PDCD4, PIK3R1, PLAC8, PPP2R5C, RASA3, RIPOR2, S1PR1, SARAF, SATB1, SELL, SORL1, SPOCK2, TC2N, TCF7, TSC22D3, TXNIP

Column: 41590_2024_1943_MOESM3_ESM.xlsx-Table_5a-Table_5a_Top_genes_associated_with_desmoplasia_in_fibroblasts_Discovery_dataset
Genes (89): ABL2, ACKR3, ACTA2, ADGRL4, AHR, ANXA1, ANXA2, ANXA4, BGN, BMP1, CCL11, CD4, CD69, CD9, CLEC10A, COL11A1, COL12A1, COL16A1, COL1A1, COL1A2, COL3A1, COL5A1, COL5A2, COL6A3, COL8A1, CRIP1, CXCL12, CXCL14, CXCL9, CYP1B1, DCN, DUSP1, ETS1, FGF1, FGFR2, FN1, FOS, FZD1, GADD45B, GATA3, GDF6, GPNMB, HILPDA, HLA-A, HLA-B, HLA-DPB1, HSPB1, IFI27, IL16, IL18, IL1A, IL1RAP, INHBA, ITGB4, ITGB5, KLRB1, KRT7, KRT8, LGALS1, LMNA, LUM, MMP14, MMP2, MRC1, MT2A, NLRP1, PLA2R1, PTGDS, RARB, RARRES2, RGCC, RNF43, RUNX3, S100A10, S100A4, S100A6, TACSTD2, TAGLN, TAP1, TGFB1, TGFBR1, TGFBR2, THBS1, THBS2, TLR7, TM4SF1, TNFSF12, TYMS, VCAN

Column: 41590_2024_1943_MOESM3_ESM.xlsx-Table_5a-Unnamed_1
Genes (72): APP, B3GNT7, BCL2, BMP6, BST2, BTG1, C11orf96, CDKN1A, CLU, COL14A1, COL15A1, COL18A1, COL4A1, COL4A2, COL6A1, DHRS2, DNMT3A, DST, ENG, FKBP11, FZD3, HDAC1, HDAC4, HIF1A, HSP90AB1, IFNAR1, IFNGR2, IGFBP3, IGFBP5, IGFBP6, IL10RB, IL11RA, IL17RB, IL6ST, INSR, ITGA3, ITGA9, KIT, LDLR, MERTK, MX1, MYH11, MZT2A, NFKBIA, PDGFC, PDGFRA, PGR, RARRES1, RGS5, RPL21, RPL22, RPL32, RPL34, RPL37, RYK, SELENOP, SERPINA3, SLC40A1, STAT5B, STMN1, TGFB2, TIMP1, TLR4, TNFRSF10B, TNFRSF10D, TNFRSF21, TSHZ2, TWIST2, VIM, VPREB3, VSIR, WNT5A

Column: 41590_2024_1943_MOESM3_ESM.xlsx-Table_5c-Unnamed_1
Genes (965): ACKR1, ACKR5, ADCYAP1R1, ADIPOR1, ADIPOR2, AFDN, AGTR1, AGTR2, ALOX5AP, AMH, AMHR2, ANOS1, APLNR, APOA1, APOBR, ATP1A3, ATRN, AVPR1A, AVPR1B, AVPR2, AXL, BDKRB2, BEX3, BMP10, BMP15, BMP2, BMP3, BMP4, BMP5, BMP6, BMP7, BMP8B, BMPR1A, BMPR1B, BMPR2, C1QL1, C1QL2, C1QL3, C1QL4, C1QTNF1, C3AR1, C4A, C4BPA, C5AR1, C5AR2, CADM1, CADM3, CADM4, CALCR, CALCRL, CALM1, CALM2, CALM3, CAV1, CCKAR, CCKBR, CCL11, CCL13, CCL14, CCL18, CCL19, CCL2, CCL21, CCL25, CCL27, CCL28, CCL3, CCL3L3, CCL4, CCL5, CCL7, CCL8, CCR1, CCR10, CCR2, CCR3, CCR4, CCR5, CCR6, CCR7, CCR8, CCR9, CCRL2, CD19, CD1A, CD1B, CD200R1, CD40, CD40LG, CD46, CD48, CD55, CD58, CD5L, CD6, CD70, CD74, CD79A, CD80, CD86, CD9, CD93, CD99, CDH1, CDH15, CDH2, CDH3, CDH4, CDH5, CDH6, CDH7, CEACAM1, CEACAM5, CEACAM6, CEACAM8, CHL1, CHRM3, CLDN11, CLDN24, CNGA2, CNTFR, CNTN2, CNTNAP2, COL14A1, COL1A1, COL1A2, COL2A1, COL3A1, COL4A1, COL4A2, COL4A3, COL4A4, COL4A5, COL4A6, COMP, CR1, CRHR1, CRHR2, CRIPTO, CRLF1, CRTAM, CSF1R, CSF2, CSF2RA, CSF2RB, CSF3, CSF3R, CSPG4, CTLA4, CX3CR1, CXCL1, CXCL10, CXCL11, CXCL12, CXCL13, CXCL8, CXCL9, CXCR1, CXCR2, CXCR3, CXCR4, CXCR5, CXCR6, DAG1, DDR1, DDR2, DEFB1, DEFB103A, DEFB103B, DEFB4A, DEFB4B, DHH, DPP4, DSG1, DSG2, DUSP18, DYSF, EDA2R, EDAR, EDNRA, EDNRB, EFEMP2, EGFR, ENG, ENTPD1, EPB41L1, EPGN, EPHA1, EPHA2, EPHA3, EPHA4, EPHA5, EPHA6, EPHA7, EPHA8, EPHB1, EPHB2, EPHB3, EPHB4, EPHB6, EPOR, ERBB2, ERBB3, ERBB4, EREG, ESAM, F11R, F12, F2R, F2RL1, F2RL2, F2RL3, F3, F7, F8, FAS, FASLG, FAT4, FCER2, FGA, FGF2, FGFR1, FGFR2, FGFR3, FGFR4, FGFRL1, FGL1, FLRT1, FLRT2, FLRT3, FLT3LG, FLT4, FN1, FPR1, FPR2, FPR3, FSHR, FZD3, FZD5, FZD6, GALR1, GALR2, GALR3, GAS6, GAST, GCGR, GDF11, GDF2, GDF5, GDF6, GDF7, GDF9, GFRA1, GFRA2, GFRA3, GHR, GHRHR, GHRL, GHSR, GIP, GIPR, GJA1, GJA3, GJA5, GJC1, GLP1R, GLP2R, GNAI2, GNAS, GNRHR, GP1BA, GP6, GP9, GPC1, GPC3, GPC4, GPI, GPR15, GPR151, GPR39, GPR75, GRM1, GRM3, GRM4, GRM5, GRM7, GRP, GRPR, GUCY2C, GUCY2D, GZMB, HAS2, HBEGF, HCRTR1, HCRTR2, HEBP1, HFE, HGF, HHIP, HJV, HLA-A, HLA-B, HLA-DMA, HLA-DMB, HLA-DOA, HLA-DOB, HLA-DPA1, HLA-DPB1, HLA-DQA1, HLA-DQA2, HLA-DQB1, HLA-DQB2, HLA-DRA, HLA-DRB1, HLA-DRB3, HLA-DRB4, HLA-DRB5, HLA-F, HMMR, HRAS, HRG, HRH1, HRH2, HRH3, HRH4, HSP90AA1, HSP90B1, HSPA1A, HSPG2, HTR2C, HTR6, IAPP, ICAM1, ICAM2, ICAM3, ICOSLG, IFNAR1, IFNAR2, IFNB1, IFNE, IFNGR1, IFNGR2, IFNK, IFNLR1, IFNW1, IGF1R, IGF2, IGF2R, IGFBP4, IGFLR1, IHH, IL10RA, IL10RB, IL11RA, IL12A, IL12RB1, IL12RB2, IL13RA1, IL13RA2, IL15RA, IL16, IL17RA, IL17RB, IL17RC, IL17RE, IL18R1, IL18RAP, IL1B, IL1R1, IL1R2, IL1RAP, IL1RAPL1, IL1RN, IL2, IL20RA, IL20RB, IL21R, IL22, IL22RA1, IL22RA2, IL23A, IL23R, IL24, IL25, IL27RA, IL2RA, IL2RB, IL2RG, IL3, IL31RA, IL34, IL36R, IL3RA, IL4, IL4R, IL5, IL5RA, IL6R, IL6ST, IL7, IL7R, IL9, IL9R, INHA, INHBA, INHBB, INHBC, INHBE, INS, INSR, ITGA1, ITGA10, ITGA11, ITGA2, ITGA2B, ITGA3, ITGA4, ITGA5, ITGA6, ITGA7, ITGA8, ITGA9, ITGAD, ITGAE, ITGAL, ITGAM, ITGAV, ITGAX, ITGB1, ITGB2, ITGB3, ITGB3BP, ITGB4, ITGB5, ITGB6, ITGB7, ITGB8, ITIH2, JAG1, JAM2, JAM3, JAML, KCNA3, KCND1, KCND2, KCNH1, KCNJ10, KCNJ15, KCNJ4, KCNN4, KCNQ1, KCNQ3, KCNQ5, KDR, KEL, KIR2DL1, KIR2DL3, KIR2DL4, KIR2DS4, KIR3DL1, KIR3DL2, KISS1R, KIT, KITLG, KLB, KLK3, KLRB1, KLRC1, KLRC2, KLRD1, KLRF1, KLRF2, KLRG1, KNG1, KREMEN1, KREMEN2, KRTAP4-12, L1CAM, LAG3, LAMA1, LAMA2, LAMA5, LAMB1, LAMC2, LAMC3, LAMP1, LDLR, LEFTY2, LEPR, LGALS3BP, LGALS9, LHCGR, LIF, LIFR, LILRA3, LILRA4, LILRB1, LILRB2, LILRB4, LIN7C, LINGO1, LMBR1L, LPAR1, LPAR2, LPAR3, LPAR4, LPL, LRP1, LRP2, LRP4, LRP5, LRP6, LRP8, LRPAP1, LSR, LTB, LTBP1, LTBP3, LTBR, LTF, LY86, MADCAM1, MAG, MAS1, MATN1, MBL2, MC1R, MC2R, MC3R, MC4R, MC5R, MCAM, MDK, MERTK, MET, MFGE8, MFRP, MGRN1, MIA, MIP, MLNR, MMP1, MMP13, MMP24, MMP7, MMP9, MPZ, MPZL1, MRGPRX2, MST1R, MSTN, MTNR1A, MTNR1B, MUC2, MUSK, MYLK, MYLK2, MYOC, NAMPT, NCAM1, NCR3, NCR3LG1, NCSTN, NDP, NECTIN1, NECTIN2, NECTIN3, NECTIN4, NEGR1, NFASC, NGFR, NID1, NID2, NMB, NMBR, NMUR1, NMUR2, NODAL, NOTCH1, NOTCH2, NOTCH3, NOTCH4, NPBWR1, NPBWR2, NPFF, NPFFR1, NPFFR2, NPNT, NPR1, NPR2, NPR3, NPSR1, NPVF, NPW, NPY, NPY1R, NPY2R, NPY4R, NPY5R, NRCAM, NRG1, NRG2, NRG3, NRG4, NRP1, NRP2, NRTN, NRXN1, NRXN2, NRXN3, NSMF, NT5E, NTF3, NTF4, NTN1, NTN3, NTN4, NTNG1, NTNG2, NTRK1, NTRK2, NTRK3, NTSR1, NTSR2, NUCB2, NXPH1, NXPH2, NXPH3, OCLN, OLR1, OMG, OPRD1, OPRM1, OR1G1, ORAI2, ORM1, OSM, OSMR, OSTN, OXT, OXTR, P2RY12, P4HB, PDCD1, PDCD1LG2, PDE1A, PDE1B, PDE1C, PDGFB, PDGFC, PDGFRA, PDGFRB, PDYN, PECAM1, PENK, PF4, PGF, PHEX, PIGF, PIGR, PILRA, PIP, PLA2R1, PLAT, PLAU, PLAUR, PLD2, PLEKHO2, PLG, PLGRKT, PLPP6, PLSCR4, PLTP, PLXNA4, PMCH, PNOC, POMC, PON2, PPBP, PPIA, PPY, PRLHR, PRLR, PRNP, PROCR, PROKR1, PROKR2, PROS1, PSAP, PSEN1, PSPN, PTCH1, PTCH2, PTDSS1, PTGDR, PTGIR, PTGS2, PTH1R, PTH2, PTH2R, PTHLH, PTN, PTPRA, PTPRB, PTPRC, PTPRD, PTPRF, PTPRG, PTPRM, PTPRS, PTPRU, PTPRZ1, PVR, PYY, QRFP, QRFPR, RAET1E, RAMP1, RAMP2, RAMP3, RARRES2, RBP3, RELN, REN, RET, RGMA, RGMB, RHAG, RHBDL2, RIMS1, RIMS2, ROBO1, ROBO2, ROBO3, ROR2, RPH3A, RPS19, RPSA, RSPO1, RSPO2, RSPO3, RSPO4, RTN4, RTN4R, RTN4RL1, RXFP1, RXFP2, RXFP3, RXFP4, SAA1, SCARA5, SCARB1, SCARF1, SCGB1A1, SCGB3A1, SCGB3A2, SCN10A, SCN4A, SCN5A, SCN8A, SCT, SCTR, SDC1, SDC2, SDC3, SDC4, SELE, SELL, SELP, SELPLG, SEMA3A, SEMA3B, SEMA3C, SEMA3D, SEMA3E, SEMA3F, SEMA3G, SEMA4A, SEMA4B, SEMA4C, SEMA4D, SEMA4F, SEMA4G, SEMA5A, SEMA6A, SEMA6D, SEMA7A, SERPINA1, SERPINC1, SERPINE1, SERPINE2, SERPING1, SFRP1, SFTPA2, SFTPD, SHANK1, SHBG, SHH, SIGLEC10, SIGLEC15, SIRPA, SIRPG, SLC16A2, SLC22A17, SLC2A2, SLC37A1, SLC40A1, SLIT1, SLIT2, SLIT3, SLITRK1, SLITRK2, SLITRK3, SLITRK4, SLITRK5, SLITRK6, SMO, SORBS1, SORCS3, SORL1, SORT1, SOST, SOSTDC1, SPINK1, SPN, SPP1, SSTR1, SSTR2, SSTR3, SSTR4, SSTR5, ST14, STRA6, SUSD2, SV2A, SV2C, SYTL3, TACR1, TACR2, TACR3, TAFA1, TAFA4, TAFA5, TAX1BP3, TBXA2R, TEK, TENM1, TENM2, TENM3, TENM4, TFPI, TFR2, TFRC, TG, TGFA, TGFB1, TGFB2, TGFB3, TGFBR1, TGFBR2, TGFBR3, TGM2, THBD, THBS1, THBS2, THPO, THY1, TIE1, TIGIT, TIMP1, TIMP2, TIMP3, TLR1, TLR2, TLR4, TLR7, TLR8, TLR9, TMEM219, TMEM222, TMEM67, TMPRSS6, TNC, TNF, TNFRSF10A, TNFRSF11B, TNFRSF14, TNFRSF19, TNFRSF1A, TNFRSF1B, TNFRSF21, TNFRSF6B, TNFSF10, TNFSF11, TNFSF12, TNFSF13, TNFSF13B, TNFSF14, TNFSF15, TNFSF18, TNFSF4, TNFSF8, TNFSF9, TPH1, TRAF2, TREM2, TREML2, TRHR, TRPC3, TRPC5, TRPV2, TSHR, TSLP, TSPAN1, TYRO3, TYROBP, UBA52, UCN, UCN2, UCN3, ULBP2, UNC5A, UNC5B, UNC5C, UNC5D, UTS2R, VASN, VASP, VCAM1, VCAN, VEGFA, VEGFB, VEGFC, VEGFD, VIM, VIP, VIPR1, VIPR2, VLDLR, VTCN1, VTN, VWF, WNT1, WNT10A, WNT11, WNT16, WNT2, WNT2B, WNT3, WNT3A, WNT4, WNT5A, WNT5B, WNT6, WNT7A, WNT7B, WNT8A, WNT8B, WNT9A, WNT9B, XCR1, YARS1, ZG16B, ZNRF3, ZP3

Column: 41590_2024_1943_MOESM3_ESM.xlsx-Table_5d-Unnamed_1
Genes (18): CCR1, CCR5, CD80, CD86, COL1A1, COL1A2, CXCL12, CXCL16, CXCR3, FN1, HLA-A, ICAM1, ICOSLG, IFNGR1, IFNGR2, IGF2R, LGALS9, VCAN

Column: 41590_2024_1943_MOESM3_ESM.xlsx-Table_6a-Table_6a_MTIL_program_genes_Discovery_dataset
Genes (98): ADGRG1, AKT1, ARF1, B2M, BST2, C1QC, CALB1, CALM2, CCL5, CD38, CD68, CD74, CFLAR, CIITA, COTL1, CSF1, CX3CL1, CXCL10, CXCL16, CXCL9, EIF5A, FN1, GPX3, GSTP1, HLA-A, HLA-B, HLA-C, HLA-DPA1, HLA-DPB1, HLA-DQA1, HLA-DQB1, HLA-DRA, HLA-DRB1, HLA-DRB5, HLA-E, HSPB1, ICAM1, IDO1, IFI27, IFIH1, IFITM1, IFITM3, IGFBP3, IL13RA1, IL15RA, IL24, IL32, IL4R, IL6R, IL6ST, ITGAV, ITGB2, ITGB6, JAK1, KRT18, LAMP3, LCN2, LGALS3BP, LGALS9, LYN, LYZ, MT2A, MX1, NFKBIA, NLRC5, NR3C1, OAS1, OAS2, OAS3, OASL, OSMR, RAC1, RGS1, RIGI, S100A10, S100A6, S100A9, SAA1, SAA2, SAT1, SERPINA1, SERPINA3, SFN, SLC40A1, SOD2, SPP1, SQSTM1, SRGN, STAT1, STAT3, TAP1, TAP2, TNFRSF12A, TNFRSF14, TNFRSF1A, TNFSF10, TYK2, UPP1

Column: 41590_2024_1943_MOESM3_ESM.xlsx-Table_6a-Unnamed_1
Genes (99): ADGRA3, ADGRL1, ADIRF, APOA1, ATR, AZGP1, BCL2, BMP7, BMPR1A, CALD1, CD81, CELSR2, CLOCK, CNTFR, COL12A1, COL14A1, COL18A1, COL27A1, COL8A1, COL9A1, CRIP1, CTNNB1, DNMT3A, EFNA4, EPHB3, EPHB4, ERBB2, ETV4, FABP5, FGFR1, FGFR2, FYN, FZD3, FZD4, FZD6, GAS6, GDF15, GDF6, GDNF, GZMB, HDAC1, HDAC11, HDAC4, HDAC5, HILPDA, HSPA1A, HSPA1B, IGF1R, IGFBP5, IL11RA, IL17RB, IL17RE, IL1RAP, INHA, INHBB, ITGA9, ITGB5, LEFTY1, LTF, MAML2, MMP10, MXRA8, MYL9, MZT2A, NDRG1, NLRP2, NOTCH3, PARP1, PRSS2, RELA, RNF43, RPL21, RPL22, RPL32, RPL34, RSPO1, RSPO3, RXRB, RYK, S100A4, SELENOP, SIGIRR, SMAD2, SMAD4, SMO, SRC, ST6GAL1, STMN1, TAGLN, TBX21, TGFB2, TNFRSF19, TPM2, VEGFA, VEGFB, VEGFC, WNT7A, WNT9A, XCL2

Column: 41590_2024_1943_MOESM3_ESM.xlsx-Table_6e-Table_6e_Extension_of_the_MTIL_program_derived_from_Discovery_dataset_using_Test_1_dataset
Genes (96): A1BG, ANXA1, APOE, APOL1, APOL6, B4GALT1, BCL3, BHLHE40, BIRC3, C1S, C3, CCL28, CD44, CD59, CEBPB, CEBPD, CFB, CHI3L1, CLDN1, CLDN4, CLU, CPAMD8, CRYAB, CSTB, CTSB, CTSS, CXCL1, CXCL17, CXCL2, DHRS3, ELF3, EZR, FBXO32, GBP1, GBP4, GIPC1, H2AX, HLA-DMA, HLA-DMB, HLA-DQA2, HLA-F, HLA-G, IFI30, IFI44L, IFI6, IFIT1, IFIT2, IFIT3, ISG15, KCNMA1, KCTD12, KRT7, LAMC2, LAPTM5, LITAF, LMNA, LY6E, MCL1, MMP7, MT1G, MT1H, MT1X, MUC1, MUC4, MVP, NAMPT, NCOA7, NNMT, PARP9, PDLIM1, PDXK, PI3, PIGR, PLSCR1, PSMB9, RARRES1, RHOB, RIGI, RNF213, RSAD2, RUNX1, SERPING1, SLPI, TACSTD2, TAPBP, THBS1, TMSB10, TRIM22, TXNIP, TYMP, UBE2L6, UPP1, VIM, VWA1, WARS1, ZFP36

Column: 41590_2024_1943_MOESM3_ESM.xlsx-Table_6e-Unnamed_1
Genes (96): AGO2, ATP5F1B, ATP5ME, BCAM, BDH1, BEX3, BTF3, CANX, CD320, CDK10, CERS4, COX7C, CPE, CTCFL, CYC1, CYP4B1, DHCR24, EIF3C, EIF4A2, ELAVL1, EPCAM, ETV5, FLNA, FOLR1, FUBP1, GAB2, H3C2, H4C3, HMGA1, HMGA2, HMGB2, HNRNPD, HSP90AB1, ILF3, INPPL1, LAMA5, LDB1, LDHB, LGR5, LPAR3, LRIG1, LRPPRC, LRRC41, LTBP2, MEIS1, MFGE8, MIF, MRE11, MT-CO1, MT-CO2, MYC, MYEF2, NCAM1, NDUFA13, NDUFA7, NSG1, NUMA1, OGT, PABPN1, PAM, PAX8, PBX1, PCP4, PFKM, PHB2, PIN1, PNOC, PODXL, PRDX2, PRDX6, PSAT1, PTPRF, PUF60, RAB11B, RACK1, RAPGEF3, RBM25, SCRIB, SERPINH1, SLC38A1, SLC38A2, SMARCA4, SPON1, SRSF6, STON2, TAF15, TFRC, THY1, TRIM28, TSPAN3, U2SURP, UCP2, VPS28, WT1, XPO1, YBX1

Column: 41590_2024_1943_MOESM3_ESM.xlsx-Table_9a-Table_9a_Negative_association_between_copy_number_alterations_CNAs_of_MTIL_genes_and_T_NK_cell_levels_in_TCGA_HGSC_data
Genes (63): ADIRF, AKT1, AZGP1, B2M, BMP7, BMPR1A, C1QC, CALB1, CCL5, CD38, CD68, CD74, CIITA, COL18A1, COTL1, CSF1, CX3CL1, CXCL10, CXCL16, CXCL9, DNMT3A, EPHB4, GPX3, GSTP1, HILPDA, HLA-DPA1, HLA-DPB1, HLA-DQA1, ICAM1, IGFBP5, IL15RA, IL32, IL4R, IL6ST, JAK1, LCN2, LEFTY1, LGALS3BP, LGALS9, MT2A, MXRA8, MYL9, NLRC5, NOTCH3, NR3C1, PARP1, RIGI, RNF43, SAT1, SFN, SMO, SOD2, SPP1, SQSTM1, SRC, STAT3, TAP1, TAP2, TGFB2, TNFRSF12A, TYK2, WNT9A, XCL2

Column: 41590_2024_1943_MOESM3_ESM.xlsx-Table_10a-Table_10a_Gene_regulators_of_the_MTIL_program
Genes (43): CBFA2T3, CCT3, CCT4, CCT7, CEBPA, CEBPE, CELF2, CYC1, DDX17, DYNLRB1, EIF4G2, FEV, GAB2, HES7, HOXA13, IKZF3, IRF1, KLF1, MAP2K3, MAP2K6, MAP7D1, MAPK1, MIDEAS, MOB4, MTOR, NKAPD1, NUP85, OSR2, PABPC4, PGAM1, PPP2CB, RTEL1, SEH1L, SIRT7, SNRNP40, SPI1, SRP14, SRP9, SUDS3, TOX4, TP73, XRCC5, XRCC6

Column: 41590_2024_1943_MOESM3_ESM.xlsx-Table_10a-Unnamed_1
Genes (104): AATF, ABCE1, ACTR6, ACTR8, ADAM10, ARPC4, ATF5, ATL1, ATXN10, CDC73, CDIPT, CHD4, CHMP5, CHMP6, CMTR1, CNN1, CNOT2, CNOT3, CSE1L, DBR1, DDX47, DHX36, DICER1, DLD, DMAP1, DNMT1, EARS2, EEF2, EIF2S1, ENY2, EP400, FYN, GPS1, GYG1, HMGA1, HMX3, IGBP1, INO80, INO80B, INTS3, INTS5, INTS8, KDM1A, LSM6, LTBP4, LYL1, MBTPS2, MED12, MED19, MED30, MRPS34, MYC, NAA30, NAE1, NDUFA3, NUDC, NUP98, OLFML3, PAF1, PET117, PMF1, POU3F1, PSMB2, PSMB5, PSMB6, PSMD4, PSMD7, PSMG2, PSMG3, PTPN1, RABGGTA, RAMAC, RPL5, RPL8, RPLP0, RPS13, RPS2, RTF1, SBNO1, SEC61B, SFPQ, SLC4A1, SPC24, SPC25, SRRT, SUPT20H, SUPT6H, TAF10, TAF2, TFDP1, THAP1, TMED10, TMEM258, TMX2, TRAPPC5, TTC1, UBASH3B, USP5, VMP1, VPS72, WDR5, WEE1, ZBTB25, ZC3H18

Column: 41590_2024_1943_MOESM3_ESM.xlsx-Table_10a-Unnamed_2
Genes (7): ADAM17, CEBPE, CXCL10, GPS1, IFNGR1, IRF1, STAT1

Column: 41590_2024_1943_MOESM3_ESM.xlsx-Table_10a-Unnamed_3
Genes (18): ACTR8, ADAM10, ATP2A2, CHMP6, CIAPIN1, DNMT1, DNMT3A, FGFR1, HSPA9, IKZF3, INTS8, MAPK1, MED12, MT2A, PTPN1, RABGGTA, SLC30A1, TTC1

Column: 41590_2024_1943_MOESM3_ESM.xlsx-Table_10b-Table_10b_High-content_CRISPR_screens_sgRNA_library; 41590_2024_1943_MOESM3_ESM.xlsx-Table_10c-Table_10c_Gene_essentiality_annotations_of_Perturb-Seq_screen_targets_IMPC_database_Cacheiro_et_al_2020_Replogle_et_al_2022_Funk_et_al_2022
Genes (74): ACTR8, ADAM10, ADAM17, ADAR, ARID1A, ATL1, ATP2A2, AXL, B2M, BPGM, CEBPA, CEBPB, CEBPE, CHMP6, CIAPIN1, CNN1, CXCL10, CXCL16, DICER1, DNMT1, DNMT3A, ETS2, FGFR1, FOSB, FZD3, GAB2, GAS6, GPS1, GPX3, HDAC11, HLA-A, HLA-E, HSPA9, ICAM1, IFI27, IFNGR1, IKZF3, INO80, INO80B, INTS2, INTS5, INTS8, IRF1, KDM1A, LGALS1, MAPK1, MED12, MIF, MT2A, MTOR, NCR3LG1, OSR2, PARP1, PARP12, PARP14, PTPN1, PTPN11, PTPN6, PTPN9, RABGGTA, RBM14-RBM4, RPL21, RPL32, SAT1, SLC30A1, SLC4A1, SOD2, SPI1, STAT1, TAGLN, TAP1, TIMM23B, TTC1, ZBTB25

Column: 41590_2024_1943_MOESM3_ESM.xlsx-Table_10b-Unnamed_1
Genes (73): ACTR8, ADAM10, ADAM17, ADAR, ARID1A, ATL1, ATP2A2, AXL, B2M, BPGM, CEBPA, CEBPB, CEBPE, CHMP6, CIAPIN1, CNN1, CXCL10, CXCL16, DICER1, DNMT1, DNMT3A, ETS2, FGFR1, FOSB, FZD3, GAB2, GAS6, GPS1, GPX3, HDAC11, HLA-A, HLA-E, HSPA9, ICAM1, IFI27, IFNGR1, IKZF3, INO80, INO80B, INTS2, INTS5, INTS8, IRF1, KDM1A, LGALS1, MAPK1, MED12, MIF, MT2A, MTOR, NCR3LG1, OSR2, PARP1, PARP12, PARP14, PTPN1, PTPN11, PTPN6, PTPN9, RABGGTA, RBM14-RBM4, RPL21, RPL32, SAT1, SLC30A1, SLC4A1, SPI1, STAT1, TAGLN, TAP1, TIMM23B, TTC1, ZBTB25
